Paper: PMC11757262 (part 2 of 5)
Source: Rummagene, which extracts columns of genes from supplementary tables. Genes are given as human symbols even where the study used another organism, and not in the table's order.

Column: Table4.xlsx-E-A_diff-id
Genes (669): A2M ABCC3 ABI3BP ACP5 ACTA2 ACTC1 ACTG2 ACTN1 ADAM12 ADAM19 ADAMDEC1 ADAMTS12 ADAMTS2 ADAMTS4 AEBP1 AGR2 AIF1 AKAP12 AKR1C2 ALDH1A1 ALDH1L2 ALDH2 ALOX5AP ANGPTL2 ANPEP ANTXR1 ANTXR2 ANXA1 ANXA10 ANXA3 ANXA5 ANXA6 AOC3 AP1S2 APBB1IP APOD APOE AQP3 AQP9 ARHGAP29 ARL4C ARSI ASPN ATOH8 ATP8B2 AXL BAG2 BCAS1 BCAT1 BCL2A1 BGN BHMT BICC1 BIN1 BNC2 BOC BTBD16 C1QA C1QB C1QC C1QTNF1 C1R C1S C1orf162 C2 C3 C3AR1 C5AR1 C7 CA9 CACNA2D1 CALD1 CALU CAPNS2 CASQ2 CAV1 CAV2 CCDC8 CCDC80 CCL11 CCL13 CCL18 CCL19 CCL2 CCL21 CCL4 CCL5 CCL8 CCND2 CCR1 CD109 CD14 CD163 CD2 CD200 CD248 CD37 CD48 CD52 CD53 CD74 CD84 CD93 CD99 CDH11 CDKN2B CEACAM6 CES1 CFI CH25H CHI3L1 CHN1 CHRDL2 CHST11 CILP CLCA4 CLDN3 CLEC11A CLEC7A CLIC3 CLIC4 CLIP3 CNN1 CNN3 CNTN1 COL10A1 COL11A1 COL12A1 COL14A1 COL15A1 COL16A1 COL18A1 COL1A1 COL1A2 COL3A1 COL4A1 COL4A2 COL5A1 COL5A2 COL5A3 COL6A1 COL6A2 COL6A3 COL8A1 COL8A2 COLEC12 COMP COPZ2 COX7A1 COXFA4L3 CPA3 CPM CPVL CPXM1 CPXM2 CREB3L1 CRISPLD2 CRTAC1 CRYAB CSDC2 CSF1R CSF2RB CST6 CST7 CTHRC1 CTSB CTSE CTSK CXCL10 CXCL11 CXCL12 CXCL13 CXCL9 CXCR4 CYBB CYBRD1 CYP1B1 CYP27A1 CYP3A5 CYP4F12 DAB2 DACT1 DACT3 DCHS1 DCN DDR2 DEFB1 DEGS1 DES DHRS2 DIO2 DKK3 DOCK11 DOCK2 DPT DPYSL2 DPYSL3 DSC2 DSE DUSP1 DUSP2 EBF1 ECM1 ECM2 EDIL3 EDNRA EFEMP1 EFEMP2 EFHD1 EGR1 EGR2 EGR3 EHD2 ELN EMILIN1 EMP1 EMP3 ENTPD1 EPB41L3 EPDR1 EPHA3 EPHB6 EPSTI1 EPYC ERN2 EVI2A EVI2B F13A1 F2R F3 FABP6 FAM20C FAM3B FAP FBLN1 FBLN2 FBLN5 FBN1 FBN2 FBXL7 FBXO32 FCER1G FCGR2A FCGR2B FGF7 FGFR1 FGFR3 FGL2 FHL1 FILIP1L FKBP10 FKBP5 FLNA FLNC FMOD FN1 FNDC1 FOLR2 FOXF1 FOXQ1 FPR1 FSTL1 FSTL3 FXYD6 FZD2 G0S2 GABBR2 GADD45B GAS1 GAS6 GAS7 GATA6 GATM GBP5 GDPD2 GEM GFPT2 GIMAP4 GLIPR1 GLIS2 GLT8D2 GNB4 GNG11 GNG2 GPC4 GPC6 GPNMB GPR15LG GPR34 GPR68 GPX2 GPX3 GREM1 GSN GULP1 GYPC GZMA GZMB GZMK HAPLN3 HAS3 HAVCR2 HCK HCLS1 HCST HEG1 HEPH HEYL HLA-DMB HLA-DOA HLA-DPA1 HLA-DPB1 HLA-DQA1 HLA-DQB1 HLA-DRA HMGCS2 HMOX1 HOXB3 HSD11B1 HSD17B2 HSD17B6 HSPB6 HSPB7 HSPB8 HTRA1 HTRA3 ICAM1 ID1 IFITM1 IFITM2 IFITM3 IGFBP5 IGFBP7 IGFL1 IGFL2 IL10RA IL1R1 IL2RG IL32 IL6 IL7R INHBA IRF8 ISLR ITGA11 ITGA5 ITGAM ITGB2 ITGB5 ITGBL1 ITM2A JAM3 JAZF1 KCNE4 KCNG1 KCNJ8 KCNMB1 KCTD12 KDELR3 KIF26B KITLG KLF9 KLHDC7B KLHL5 KRT16 KRT23 LAMA2 LAMA4 LAPTM5 LATS2 LAYN LBH LCP1 LCP2 LEF1 LGALS1 LILRB4 LIX1L LMCD1 LMOD1 LOX LOXL2 LRIG1 LRP1 LRRC15 LRRC32 LTBP2 LUM LY86 LY96 LYN LYZ MAFB MAGEH1 MAN1A1 MAOB MAP1B ME1 MFAP2 MFAP4 MFAP5 MFGE8 MGP MMD MME MMP11 MMP12 MMP2 MMP3 MMP7 MMP9 MNDA MOXD1 MPP1 MRC1 MRC2 MRGPRF MS4A4A MS4A6A MS4A7 MSC MSN MSR1 MSRB3 MT1E MT1G MT1X MT2A MTHFD2 MXRA5 MYADM MYH11 MYL9 MYLK NBL1 NCF2 NCKAP1L NDN NEXN NFIL3 NID1 NID2 NKG7 NLRP7 NNMT NRP1 NRP2 NUAK1 NUPR1 OAT OGN OLFM4 OLFML1 OLFML2A OLFML2B OLFML3 OLR1 OSMR OSR2 P2RY6 P4HA3 PALLD PAPSS2 PCDH18 PCDH7 PCOLCE PCP4 PDE4B PDGFC PDGFRA PDGFRB PDGFRL PDK4 PDLIM3 PDPN PDZRN3 PECAM1 PGM5 PI3 PIGZ PIK3AP1 PLA2G7 PLAT PLAU PLAUR PLCD3 PLEK PLEKHH1 PLEKHO1 PLN PLS3 PLSCR4 PLXDC2 PLXNC1 PMP22 PNCK PNMA1 PODN POSTN PRDM1 PRELP PRF1 PRICKLE1 PROS1 PRR16 PRRX1 PRRX2 PRUNE2 PTGDS PTGIS PTGS1 PTN PTPRC PYCR1 RAB23 RAB31 RAB3IL1 RAMP1 RAPGEFL1 RARRES1 RARRES2 RASL12 RASSF4 RBP1 RBPMS2 RCN3 RDX RGS1 RGS10 RGS2 RGS4 RNASE1 RNASE6 ROR2 RRAD RSPO3 RUNX2 RUNX3 S100A10 S100A2 S100A8 S100A9 SACK1D SAMSN1 SCARF2 SDC2 SDS SECTM1 SELE SELPLG SEMA6A SERPINA1 SERPINE1 SERPINE2 SERPINF1 SERPING1 SFRP1 SFRP2 SFRP4 SGCE SH2B3 SH3KBP1 SHH SIRPA SLA SLAMF8 SLC12A8 SLC14A1 SLC16A1 SLC1A3 SLC24A3 SLC2A3 SLC39A14 SLC41A2 SLC7A7 SLCO2B1 SLFN11 SLIT2 SLITRK6 SMOC2 SNX10 SOCS3 SOD3 SORBS1 SOX15 SOX9 SPARC SPARCL1 SPHK1 SPI1 SPINK1 SPOCD1 SPOCK1 SPON1 SPP1 SPRR1B SPRR3 SRGN SRPX ST3GAL5 ST6GAL1 ST6GALNAC5 STAB1 STC1 STEAP4 STOM STON1 SULF1 SULF2 SYNPO2 SYT8 SYTL1 TAGLN TBX1 TBX3 TCF4 TDO2 TESC TGFB1I1 TGFB3 TGFBI TGM2 THBS1 THBS2 THY1 TIMP1 TIMP2 TM4SF1 TMEM119 TMEM158 TMEM176A TMEM45A TMPRSS4 TNC TNFAIP3 TNFAIP6 TNFRSF12A TNFRSF19 TNFRSF1B TNFSF4 TNNI2 TNS1 TPM1 TPM2 TPSB2 TPST1 TREM2 TSC22D3 TSHZ3 TSPAN2 TSPAN4 TUBA1A TUBB6 TWIST1 TWIST2 TXNRD1 TYROBP UCHL1 VASN VCAM1 VCAN VIM VSIG2 VSIG4 WIPF1 WNT2 ZEB1 ZEB2 ZNF521

Column: Table4.xlsx-F-A_diff-id
Genes (2260): A2M ABAT ABCA3 ABCA8 ABCC3 ABCC5 ABCC9 ABCD2 ABI3 ABI3BP ABL1 ABL2 ACAA2 ACAT1 ACO1 ACOT11 ACOT9 ACOX2 ACOXL ACP5 ACP6 ACSL4 ACSL5 ACTA2 ACTB ACTC1 ACTG2 ACTN1 ACVR1 ACVRL1 ADA ADAM12 ADAM19 ADAM33 ADAMDEC1 ADAMTS1 ADAMTS12 ADAMTS14 ADAMTS15 ADAMTS16 ADAMTS2 ADAMTS4 ADAMTS5 ADAMTS6 ADAMTS8 ADAMTS9 ADAMTSL4 ADARB1 ADCY4 ADCY5 ADCY7 ADCY9 ADCYAP1 ADH1B ADPRH ADRA1B ADRA2A ADRB3 AEBP1 AFAP1 AFAP1L2 AFF3 AGR2 AGT AGTR1 AHNAK AIF1 AIFM3 AK1 AKAP12 AKAP13 AKAP6 AKR1C2 AKR1C3 AKT3 ALDH1A1 ALDH1A3 ALDH1B1 ALDH1L1 ALDH1L2 ALDH2 ALDH4A1 ALOX5AP ALS2CL AMOT AMOTL1 AMOTL2 AMPH ANG ANGPT1 ANGPTL1 ANGPTL2 ANK2 ANKH ANKRD29 ANKRD35 ANPEP ANTXR1 ANTXR2 ANXA1 ANXA10 ANXA2 ANXA3 ANXA5 ANXA6 AOAH AOC3 AOX1 AP1G2 AP1M2 AP1S2 AP3S1 APBB1 APBB1IP APBB2 APCDD1L APOD APOE APOL1 APOLD1 APP AQP1 AQP3 AQP9 AREG ARF4 ARFGAP3 ARHGAP1 ARHGAP20 ARHGAP21 ARHGAP23 ARHGAP24 ARHGAP27 ARHGAP28 ARHGAP29 ARHGAP4 ARHGAP9 ARHGEF10 ARHGEF16 ARHGEF17 ARHGEF19 ARID5A ARID5B ARL14 ARL2BP ARL4C ARMC9 ARMCX1 ARRDC1 ARSB ARSI ARSJ ASB2 ASB5 ASCC2 ASPN ATF3 ATF7IP2 ATOH8 ATP10A ATP10B ATP1A2 ATP1A4 ATP2A2 ATP2B4 ATP2C2 ATP6V0D1 ATP6V1B2 ATP8B1 ATP8B2 ATP8B4 ATXN1 AVPR1A AXIN2 AXL B2M B3GNT3 B4GALNT1 B4GALT5 BACE1 BAG2 BAG3 BAIAP2L1 BAMBI BASP1 BATF BCAS1 BCAT1 BCAT2 BCHE BCL2 BCL2A1 BCL2L2 BCL6B BDH1 BDKRB1 BDKRB2 BGN BHMT BHMT2 BICC1 BIN1 BIN2 BIRC3 BLVRA BMP1 BMP3 BMP4 BMP6 BMP7 BMPR2 BNC2 BNIPL BOC BOK BTBD16 BTK C14orf132 C19orf33 C1QA C1QB C1QC C1QTNF1 C1QTNF3 C1QTNF6 C1QTNF7 C1R C1S C1orf116 C1orf162 C1orf54 C2 C3 C3AR1 C5AR1 C7 CA9 CACHD1 CACNA1C CACNA1D CACNA1H CACNA2D1 CACNB2 CADM3 CALB2 CALCRL CALD1 CALU CAMK1 CAP2 CAPN13 CAPN2 CAPN5 CAPN9 CAPNS2 CAPS CARD11 CASQ1 CASQ2 CAV1 CAV2 CBLC CCDC102A CCDC102B CCDC24 CCDC3 CCDC69 CCDC8 CCDC80 CCL11 CCL13 CCL18 CCL19 CCL2 CCL20 CCL21 CCL23 CCL24 CCL4 CCL5 CCL8 CCND2 CCNI CCPG1 CCR1 CD109 CD14 CD163 CD19 CD1D CD2 CD200 CD209 CD247 CD248 CD27 CD274 CD28 CD300A CD300C CD300LF CD34 CD36 CD37 CD38 CD3E CD4 CD44 CD48 CD52 CD53 CD6 CD69 CD7 CD72 CD74 CD79A CD79B CD82 CD84 CD86 CD8A CD93 CD99 CD99L2 CDA CDC25B CDC42BPA CDC42EP1 CDC42EP3 CDC50B CDCA7L CDH11 CDH19 CDH2 CDH23 CDH26 CDH5 CDK6 CDKN1C CDKN2B CDKN2C CDO1 CDON CDV3 CEBPA CEBPB CEBPD CEL CERK CES1 CETP CFB CFD CFH CFI CFL2 CGN CGNL1 CH25H CHI3L1 CHI3L2 CHMP4C CHN1 CHPF CHRD CHRDL1 CHRDL2 CHRM2 CHRM3 CHRNE CHST1 CHST11 CHST3 CHST7 CHSY1 CILP CKAP4 CKB CLC CLCA4 CLCF1 CLDN11 CLDN23 CLDN5 CLDN7 CLEC10A CLEC11A CLEC14A CLEC1A CLEC2B CLEC3A CLEC4A CLEC5A CLEC7A CLIC2 CLIC4 CLIP2 CLIP3 CLIP4 CLMB CLSTN2 CLU CMA1 CMKLR1 CMKLR2 CMTM3 CNGA1 CNKSR1 CNN1 CNN3 CNTN1 CNTNAP1 COL10A1 COL11A1 COL12A1 COL13A1 COL14A1 COL15A1 COL16A1 COL18A1 COL19A1 COL1A1 COL1A2 COL21A1 COL3A1 COL4A1 COL4A2 COL4A4 COL4A6 COL5A1 COL5A2 COL5A3 COL6A1 COL6A2 COL6A3 COL8A1 COL8A2 COLEC12 COMP COPS8 COPZ2 CORO1A CORO1C CORO2A CORO6 COTL1 COX7A1 COXFA4L3 CPA3 CPE CPEB4 CPM CPNE5 CPNE8 CPVL CPXM1 CPXM2 CR2 CRB3 CREB3L1 CREB3L2 CREB5 CREM CRH CRIP1 CRISPLD1 CRISPLD2 CRTAC1 CRTAP CRY1 CRYAB CRYBB1 CRYGN CRYM CSDC2 CSF1 CSF1R CSF2RB CSF3 CSPG4 CSRP1 CSRP2 CST2 CST7 CTDSP2 CTHRC1 CTLA4 CTNNAL1 CTSB CTSE CTSF CTSG CTSH CTSK CTSO CTSZ CUEDC1 CX3CL1 CXADR CXCL1 CXCL10 CXCL11 CXCL12 CXCL13 CXCL14 CXCL16 CXCL2 CXCL5 CXCL6 CXCL9 CXCR4 CXXC5 CYB5A CYB5R3 CYBB CYBRD1 CYGB CYP1B1 CYP24A1 CYP26B1 CYP27A1 CYP2J2 CYP3A5 CYP4B1 CYP4F11 CYP4F12 CYP4F3 CYP4F8 CYS1 CYTL1 CYYR1 DAAM2 DAB2 DACT1 DACT3 DAPK1 DAPK3 DBN1 DCBLD1 DCBLD2 DCHS1 DCN DDAH2 DDIT4L DDR2 DEGS1 DEGS2 DEK DENND2A DENND2D DEPDC7 DES DGAT2 DGKA DHRS2 DHRS3 DIO2 DIP2C DIRAS1 DIRAS3 DIXDC1 DKK1 DKK2 DKK3 DLC1 DLL1 DMD DNAJA4 DNAJB4 DNAJB5 DNAJB9 DNAJC12 DNM1 DOCK10 DOCK11 DOCK2 DOK2 DOK5 DOK6 DOK7 DPP4 DPT DPYD DPYSL2 DPYSL3 DQX1 DSC2 DSE DSEL DSG3 DSTN DTNA DTX4 DUOX1 DUOX2 DUOXA1 DUOXA2 DUSP1 DUSP14 DUSP2 DUSP3 DUSP5 DYNC1I1 DYRK3 DYSF DZIP1 E2F8 EBF1 EBF3 EBI3 ECE1 ECM1 ECM2 EDARADD EDIL3 EDN1 EDNRA EDNRB EEF1A2 EFEMP1 EFEMP2 EFHD1 EGFL7 EGFLAM EGR1 EGR2 EGR3 EHBP1 EHD1 EHD2 EID2B EID3 EIF5A2 ELF3 ELF5 ELK3 ELL2 ELMO1 ELMO3 ELN ELOVL4 ELOVL5 ELOVL6 EMCN EMILIN1 EML1 EMP1 EMP3 EMX2 ENAH ENC1 ENDOD1 ENG ENPEP ENPP1 ENPP2 ENTPD1 ENTPD3 EPB41L2 EPB41L3 EPDR1 EPHA1 EPHA3 EPHB6 EPHX1 EPN3 EPS8L1 EPSTI1 EPYC ERBB2 ERBB3 EREG ERN2 ERRFI1 ESM1 ETS1 ETV1 ETV4 ETV5 EVC EVI2A EVI2B EVL EVPL EYA1 EYA4 F10 F13A1 F2R F2RL2 F2RL3 F3 FA2H FAAH FAAH2 FABP6 FADS3 FAIM2 FAM107A FAM114A1 FAM20A FAM20C FAM3B FAM3D FAM43A FAP FAS FAT4 FBLN1 FBLN2 FBLN5 FBN1 FBN2 FBP1 FBXL22 FBXL7 FBXO17 FBXO32 FCER1A FCER1G FCGR2A FCGR2B FCGR3B FCGRT FCN1 FCRLB FEZ1 FGD6 FGF10 FGF2 FGF7 FGFR1 FGFR3 FGL2 FHL1 FHL3 FHOD3 FILIP1 FILIP1L FKBP10 FKBP5 FKBP7 FKBP9 FLI1 FLNA FLNC FMNL2 FMO1 FMO2 FMOD FN1 FNBP1 FNDC1 FNDC4 FNDC5 FOLR2 FOS FOSB FOXA1 FOXC2 FOXF1 FOXJ1 FOXQ1 FPR1 FRZB FST FSTL1 FSTL3 FSTL4 FTH1 FTL FUT3 FXYD3 FXYD6 FYN FZD1 FZD2 FZD7 G0S2 GAB2 GAB3 GABARAPL1 GABRP GADD45B GADD45G GAL3ST4 GALE GALNT10 GALNT14 GALNT17 GAP43 GAS1 GAS6 GAS7 GATA2 GATA3 GATA5 GATA6 GATM GBP1 GBP5 GCLM GCNT1 GDPD2 GDPD5 GEM GFOD1 GFPT2 GFRA3 GGT6 GHR GIMAP1 GIMAP4 GIMAP6 GIMAP7 GIMAP8 GJA1 GJA4 GJA5 GJB5 GJC1 GLI1 GLI2 GLI3 GLIPR1 GLIS1 GLIS2 GLIS3 GLP2R GLRB GLRX GLS GLT8D2 GMPR GNA12 GNA14 GNAL GNAO1 GNAZ GNB4 GNE GNG11 GNG12 GNG2 GNG4 GNG7 GNL3 GNLY GOLGA8A GOLT1A GPBAR1 GPC4 GPC6 GPM6B GPNMB GPR15LG GPR160 GPR161 GPR162 GPR171 GPR176 GPR34 GPR65 GPR68 GPRASP1 GPRC5B GPRC5C GPSM1 GPX2 GPX3 GPX7 GRAMD1C GRB7 GREM1 GRHL1 GRHL2 GRHL3 GRK5 GRP GRTP1 GSC GSN GSTA4 GSTM5 GSTO2 GULP1 GYG2 GYPC GYPE GZMA GZMB GZMH GZMK HABP4 HAND1 HAND2 HAPLN3 HAS1 HAS2 HAS3 HAVCR2 HBEGF HCK HCLS1 HCST HDAC4 HDC HEG1 HEPH HERC5 HES1 HES2 HEXB HEYL HGF HIC1 HIC2 HIF1A HIF3A HIVEP1 HK3 HLA-B HLA-DMA HLA-DMB HLA-DOA HLA-DOB HLA-DPA1 HLA-DPB1 HLA-DQA1 HLA-DQB1 HLA-DRA HLF HMCN1 HMGCS2 HMOX1 HOXB3 HOXB4 HOXB5 HOXB6 HOXB7 HOXB8 HPD HPSE HPSE2 HR HRC HS3ST1 HS3ST2 HS3ST3A1 HS3ST3B1 HS6ST2 HS6ST3 HSD11B1 HSD17B2 HSD17B6 HSPA12B HSPA2 HSPA6 HSPB2 HSPB3 HSPB6 HSPB7 HSPB8 HSPG2 HTR2B HTRA1 HTRA3 HYCC1 ICA1 ICAM1 ID1 IER3 IFI6 IFIT1 IFIT2 IFIT3 IFITM1 IFITM2 IFITM3 IFT140 IGF1 IGF2BP2 IGFBP3 IGFBP5 IGFBP6 IGFBP7 IGFL2 IGSF21 IGSF6 IGSF9 IKZF1 IKZF2 IL10RA IL11 IL13RA1 IL13RA2 IL15RA IL16 IL17RD IL1B IL1R1 IL1R2 IL20RA IL24 IL27RA IL2RA IL2RB IL2RG IL32 IL33 IL4I1 IL6 IL6ST IL7R IL9R ILDR1 ILK IMPA2 INA INHBA INHBB INMT INSIG1 IQGAP2 IRAK3 IRF6 IRF8 IRS2 ISG20 ISLR ITGA1 ITGA11 ITGA4 ITGA5 ITGA7 ITGA8 ITGA9 ITGAL ITGAM ITGAV ITGAX ITGB1 ITGB2 ITGB4 ITGB5 ITGB8 ITGBL1 ITIH5 ITK ITM2A ITPKB ITPR1 ITPR2 ITSN1 IVL JAK1 JAK2 JAK3 JAM2 JAM3 JAZF1 JDP2 JPH2 JUN KATNAL1 KCNAB1 KCND3 KCNE4 KCNH2 KCNIP3 KCNJ15 KCNJ8 KCNK3 KCNK6 KCNMA1 KCNMB1 KCNN4 KCTD10 KCTD12 KCTD15 KDELR3 KHDRBS3 KIAA0513 KIAA1614 KIAA1755 KIF26B KIFAP3 KIFC2 KITLG KLF10 KLF11 KLF12 KLF13 KLF2 KLF4 KLF5 KLF6 KLF9 KLHDC7A KLHDC7B KLHL11 KLHL13 KLHL5 KLHL6 KPNA3 KRT13 KRT14 KRT15 KRT16 KRT18 KRT19 KRT20 KRT23 KRT6B KRT7 KRT8 KRTAP3-1 KRTAP5-9 KRTCAP3 L1CAM LAD1 LAG3 LAIR1 LAMA2 LAMA3 LAMA4 LAMB2 LAMC1 LAMC3 LAMP2 LAP3 LAPTM4B LAPTM5 LARP6 LATS2 LAYN LBH LCP1 LCP2 LDB2 LDLR LDLRAD3 LDOC1 LEF1 LGALS1 LGALS2 LGI2 LHFPL2 LIF LIFR LILRA5 LILRB1 LILRB2 LILRB3 LILRB4 LILRB5 LIMS2 LIPA LIPG LITAF LIX1L LLGL2 LMCD1 LMO3 LMOD1 LNX1 LOX LOXL1 LOXL2 LOXL3 LOXL4 LPIN1 LPIN2 LPL LPP LPXN LRCH2 LRFN5 LRG1 LRIG1 LRIG3 LRP1 LRRC15 LRRC17 LRRC25 LRRC32 LRRC8A LRRK2 LSAMP LST1 LTB LTBP1 LTBP2 LTBP3 LTF LUM LXN LY6D LY86 LY96 LYN LYPD6 LYZ LZTS1 MACF1 MAF MAFB MAGED1 MAGEH1 MAL2 MAMDC2 MAN1A1 MAN1C1 MAOA MAOB MAP1A MAP1B MAP3K3 MAP4K1 MAP4K4 MAP7 MAP7D1 MAPK11 MAPK12 MAPK13 MAPRE2 MARCO MARVELD1 MARVELD2 MARVELD3 MATN2 MATN3 MBNL1 MCAM MCFD2 MCL1 MCTP1 ME1 MEF2C MEF2D MEIS1 MEIS2 MEIS3 MEOX1 MEOX2 MFAP2 MFAP3L MFAP4 MFAP5 MFGE8 MFHAS1 MFNG MGLL MGP MGST2 MICAL2 MICB MITF MKX MLLT11 MLXIP MMD MME MMEL1 MMP1 MMP11 MMP12 MMP13 MMP14 MMP19 MMP2 MMP3 MMP7 MMP9 MMRN1 MN1 MNDA MOGAT2 MORF4L1 MOXD1 MPDZ MPP1 MPP2 MPZL1 MRAS MRC1 MRC2 MRGPRF MS4A1 MS4A4A MS4A6A MS4A7 MSC MSMB MSN MSR1 MSRB3 MST1 MST1R MSX1 MSX2 MT1E MT1G MT1M MT1X MT2A MTHFD2 MXRA5 MXRA7 MYADM MYC MYCT1 MYH10 MYH11 MYH14 MYH3 MYH9 MYL9 MYLK MYO1B MYO1E MYO1F MYO1G MYO5A MYOCD MYOM1 MZF1 NAALADL1 NADSYN1 NAP1L3 NAP1L5 NAV1 NAV2 NAV3 NBEA NBL1 NCALD NCAM1 NCF2 NCF4 NCK1 NCKAP1L NCOA7 NCOR2 NCR3 NDN NEDD4L NEGR1 NEK6 NES NEXN NFATC1 NFATC2 NFATC4 NFE2L1 NFIA NFIB NFIC NFIL3 NFIX NGFR NHSL3 NID1 NID2 NINJ2 NKD1 NKG7 NLGN2 NLRC5 NLRP3 NMT2 NMUR1 NNMT NOD2 NOS3 NOTCH2 NOX4 NOXA1 NPAS2 NPAS4 NPC1 NPNT NPTN NPTX2 NR2F6 NR3C1 NR3C2 NR4A1 NR4A2 NR4A3 NRP1 NRP2 NRTN NRXN2 NSUN6 NT5DC3 NT5E NTN1 NTNG2 NTRK2 NUAK1 NUCB2 NUDT11 NUPR1 NXPH3 OAF OAT ODC1 OGFRL1 OGN OLFM1 OLFM4 OLFML1 OLFML2A OLFML2B OLFML3 OLR1 OMD OPTN OSBPL10 OSBPL1A OSBPL5 OSBPL8 OSCAR OSM OSMR OSR2 OSTM1 OTUD1 OVGP1 OVOL1 OVOL2 OXCT1 OXT P2RX1 P2RX7 P2RY13 P2RY14 P2RY6 P2RY8 P4HA2 P4HA3 PADI3 PAFAH1B3 PALLD PALM PAM PANX1 PAPPA PAPSS2 PARVA PARVB PARVG PBX3 PCDH18 PCDH7 PCDHB5 PCOLCE PCOLCE2 PCP2 PCP4 PCP4L1 PCSK1 PCSK5 PDCD1LG2 PDE10A PDE1A PDE2A PDE3A PDE4B PDE4D PDGFB PDGFC PDGFD PDGFRA PDGFRB PDGFRL PDIA6 PDK4 PDLIM2 PDLIM3 PDLIM4 PDLIM5 PDLIM7 PDPN PDZD2 PDZD4 PDZRN3 PDZRN4 PEA15 PECAM1 PEG3 PELI2 PELO PFKFB3 PGM1 PGM2L1 PGM5 PHF19 PHLDA1 PHLDB1 PHLDB2 PHLDB3 PHYHD1 PHYHIP PI15 PI16 PI3 PID1 PIGK PIGZ PIK3AP1 PIK3C2B PIK3CD PILRA PIM2 PITX2 PJA2 PKD2 PKIG PLA1A PLA2G2A PLA2G2F PLA2G4C PLA2G4F PLA2G5 PLA2G6 PLA2G7 PLAC9 PLAGL1 PLAT PLAU PLAUR PLCD3 PLCD4 PLCE1 PLCL1 PLCL2 PLEK PLEK2 PLEKHA4 PLEKHA6 PLEKHA7 PLEKHG2 PLEKHG6 PLEKHH1 PLEKHH3 PLEKHN1 PLEKHO1 PLK2 PLN PLOD1 PLOD2 PLS3 PLSCR4 PLTP PLVAP PLXDC1 PLXDC2 PLXNB1 PLXNC1 PLXND1 PMP22 PNCK PNMA1 PNMA2 PNMT PODN PODNL1 PODXL PODXL2 POF1B POPDC1 POPDC2 POSTN POU2F2 PPARG PPFIBP2 PPIC PPM1K PPP1R12A PPP1R12B PPP1R13L PPP1R14A PPP1R14C PPP1R16A PPP1R16B PPP1R9A PPP2CB PPP2R3C PPP3CA PPP3CB PPP3CC PRDM1 PRDM6 PRDM8 PRELP PREX1 PRF1 PRICKLE1 PRICKLE2 PRKAR2B PRKD1 PRKG1 PRND PRNP PROM1 PROM2 PROS1 PRPS1 PRR15 PRR16 PRRX1 PRRX2 PRSS16 PRSS23 PRSS35 PRTFDC1 PRUNE2 PSCA PSD PSIP1 PSMB9 PTCH2 PTGDS PTGER2 PTGER3 PTGFR PTGFRN PTGIS PTGS1 PTGS2 PTHLH PTK6 PTMS PTN PTP4A1 PTP4A3 PTPN7 PTPRC PTPRD PTPRG PTPRJ PTPRR PTPRU PTX3 PURB PVALB PYCR1 PYGB PYGM RAB11FIP4 RAB15 RAB17 RAB23 RAB25 RAB27A RAB31 RAB32 RAB3IL1 RAB9B RAC2 RAI14 RAI2 RALB RAMP1 RAMP3 RANBP3L RAP1GAP RAP2A RAPGEF1 RAPGEFL1 RARB RARRES1 RARRES2 RASA3 RASD1 RASD2 RASEF RASGRF2 RASGRP2 RASL11A RASL12 RASSF2 RASSF3 RASSF4 RASSF6 RASSF7 RASSF8 RBM24 RBM7 RBMS2 RBMS3 RBP1 RBP7 RBPMS2 RCN3 RCSD1 RDX RECK RECQL REEP1 REEP2 REEP6 REM1 RENBP RERG RETN REV3L REXO2 RFTN1 RFTN2 RGL1 RGMA RGS1 RGS10 RGS11 RGS18 RGS2 RGS4 RGS5 RHBG RHOB RHOBTB3 RHOC RHOH RHOJ RHPN1 RIN2 RIN3 RIPK4 RNASE1 RNASE2 RNASE4 RNASE6 RND3 RNF122 RNF128 RNF130 RNF150 ROR1 ROR2 RORA RPL39L RPS6KA2 RRAD RRAGD RRAS RRBP1 RSAD2 RSPO1 RSPO2 RSPO3 RSU1 RTN1 RTN4RL2 RUNX1T1 RUNX2 RUNX3 RUSC2 RXRA RYR2 S100A10 S100A6 S100A8 S100A9 S100B S100P SACK1C SACK1D SACK1H SACS SAMD10 SAMD4A SAMHD1 SAMSN1 SAP30 SAT1 SAV1 SBK1 SCARA3 SCARA5 SCARF2 SCG2 SCG5 SCN1B SCNN1B SCNN1G SCRG1 SCRN1 SCT SDC1 SDC2 SDC3 SDCBP SDS SEC22C SEC23A SEC24D SECTM1 SELE SELL SELP SELPLG SEMA3A SEMA3B SEMA3F SEMA3G SEMA6A SERINC1 SERINC2 SERPINA1 SERPINA3 SERPINA5 SERPINB1 SERPINB13 SERPINB2 SERPINB9 SERPINE1 SERPINE2 SERPINF1 SERPING1 SERPINH1 SETBP1 SFMBT2 SFRP1 SFRP2 SFRP4 SGCA SGCB SGCD SGCE SGIP1 SGPP1 SGTB SH2B3 SH2D1A SH2D3A SH2D3C SH2D4A SH3BGRL SH3BP1 SH3BP4 SH3D19 SH3GLB2 SH3KBP1 SH3PXD2A SH3PXD2B SH3YL1 SHANK3 SHH SHROOM1 SHROOM2 SHROOM3 SIDT2 SIGLEC1 SIGLEC10 SIGLEC7 SIGLEC9 SIRPA SLA SLAMF6 SLAMF8 SLC11A1 SLC12A8 SLC14A1 SLC15A3 SLC16A1 SLC16A2 SLC16A4 SLC1A3 SLC1A4 SLC22A3 SLC22A5 SLC23A3 SLC24A3 SLC25A10 SLC25A25 SLC29A3 SLC2A12 SLC2A13 SLC2A3 SLC2A4 SLC2A5 SLC30A4 SLC31A2 SLC39A14 SLC39A8 SLC40A1 SLC41A2 SLC43A1 SLC43A3 SLC44A3 SLC44A4 SLC44A5 SLC45A1 SLC45A3 SLC4A11 SLC6A8 SLC6A9 SLC7A2 SLC7A4 SLC7A6 SLC7A7 SLC8A1 SLC9A2 SLC9A9 SLC9D1 SLCO2A1 SLCO2B1 SLCO3A1 SLFN11 SLIT2 SLIT3 SLITRK6 SLMAP SMAD6 SMARCD3 SMO SMOC2 SMOX SMPD1 SMTN SMTNL2 SNAI1 SNAI2 SNAP25 SNCA SNCAIP SNCG SNED1 SNRK SNTB1 SNX10 SOCS1 SOCS2 SOCS3 SOD2 SOD3 SORBS1 SORBS2 SORBS3 SORCS2 SORL1 SOX15 SOX17 SOX7 SOX9 SPAG4 SPARC SPARCL1 SPECC1 SPHK1 SPI1 SPINK1 SPINK4 SPIRE1 SPIRE2 SPOCD1 SPOCK1 SPOCK2 SPON1 SPP1 SPRED1 SPRY1 SPSB1 SPTAN1 SPTBN1 SRF SRGN SRPX SSBP2 SSH3 SSPN ST3GAL4 ST3GAL5 ST3GAL6 ST6GAL1 ST6GALNAC5 ST6GALNAC6 ST8SIA1 ST8SIA4 STAB1 STAP2 STARD13 STARD8 STAT3 STC1 STC2 STEAP1 STEAP3 STEAP4 STK17A STK17B STK32A STK38L STMN2 STMN3 STOM STON1 STON2 STX11 STX2 STXBP1 STXBP2 STXBP6 SULF1 SULF2 SULT1A1 SULT1A2 SUSD2 SUSD4 SVIL SYDE1 SYNPO SYNPO2 SYPL2 SYT11 SYT17 SYT8 SYTL1 SYTL3 SYTL5 TACC1 TACR2 TAGAP TAGLN TBC1D10C TBX1 TBX2 TBX3 TBX4 TBX5 TBX6 TBXAS1 TCEAL2 TCEAL3 TCEAL7 TCF21 TCF4 TCF7L1 TCN1 TCN2 TDO2 TEAD1 TEAD2 TEAD4 TEK TESC TFCP2L1 TFF1 TFPI TFPI2 TGFB1I1 TGFB2 TGFB3 TGFBI TGFBR1 TGFBR2 TGM2 TH THBS1 THBS2 THBS4 THRA THY1 TIE1 TIMD4 TIMP1 TIMP2 TIMP3 TIPE2 TIPE3 TJP3 TLCD1 TLL1 TLN1 TLR1 TLR7 TLR8 TM4SF1 TM7SF2 TMC4 TMC7 TMCC3 TMEM100 TMEM106A TMEM108 TMEM109 TMEM119 TMEM130 TMEM140 TMEM154 TMEM158 TMEM163 TMEM176A TMEM26 TMEM40 TMEM45A TMEM45B TMEM47 TMEM51 TMEM54 TMEM63A TMEM97 TMOD1 TMPRSS2 TMPRSS4 TMTC1 TNC TNFAIP2 TNFAIP3 TNFAIP6 TNFRSF11B TNFRSF12A TNFRSF13C TNFRSF19 TNFRSF1B TNFRSF21 TNFSF13B TNFSF4 TNFSF8 TNNI2 TNNT3 TNS1 TNS3 TNS4 TOX TP53INP2 TPD52L1 TPM1 TPM2 TPM4 TPO TPP1 TPSB2 TPSD1 TPST1 TRAF3IP3 TRAF4 TRAK1 TRAK2 TRAM2 TREM1 TREM2 TRERF1 TRIM22 TRIM29 TRIM31 TRIM47 TRPC1 TRPS1 TRPV2 TSC22D1 TSC22D3 TSEN2 TSHZ3 TSPAN12 TSPAN18 TSPAN2 TSPAN4 TSPAN5 TSPAN7 TSPAN9 TTLL7 TTYH2 TUB TUBA1A TUBA1B TUBB2B TUBB3 TUBB6 TWIST1 TWIST2 TXNRD1 TYROBP TYRP1 UAP1 UBE2E2 UBTD1 UCHL1 UPK1A UPK1B UPK2 USP13 UTRN VAMP5 VASH1 VASN VAV3 VCAM1 VCAN VCL VEGFB VEGFC VENTX VGLL1 VGLL3 VILL VIM VIPR1 VIT VKORC1 VMO1 VNN1 VNN2 VPREB3 VSIG2 VSIG4 VSNL1 VSTM1 VWF WAS WASF3 WDR72 WDR86 WFDC1 WIPF1 WIPI1 WNT2 WNT5B WNT7B WWC2 WWC3 WWTR1 XG XPNPEP2 XYLT1 YAP1 YWHAH ZBED2 ZBTB16 ZBTB32 ZBTB47 ZCCHC14 ZEB1 ZEB2 ZFHX4 ZFP36 ZFP36L1 ZFPM2 ZHX2 ZHX3 ZMAT3 ZMYND8 ZNF165 ZNF25 ZNF281 ZNF439 ZNF440 ZNF469 ZNF521 ZNF532 ZNF552 ZNF682 ZNF692 ZNF750 ZSCAN16 ZYX

Column: Table4.xlsx-C-B_diff-id
Genes (1151): AANAT ABAT ABCB11 ABCC12 ABCD2 ABCG5 ACMSD ACOX1 ACOXL ACP6 ACR ACSL5 ACTG2 ACTL6B ACTL7A ACTN3 ACY1 ADAM19 ADAMDEC1 ADAMTS12 ADAMTS2 ADAMTSL5 ADARB2 ADCY7 ADCY8 ADRA1B ADRA2B AEBP1 AFM AFP AGR2 AGRP AIF1 AIM2 AKAP6 AKR1C2 AKR1C3 ALDH1A1 ALDH1A3 ALDH1L1 ALDH1L2 ALDH4A1 ALOX5 ALOX5AP ALPI ALX4 AMBP AMELX AMOT ANPEP ANXA1 ANXA3 ANXA5 APOF APOL5 AQP10 AREG ARHGAP9 ARHGDIG ARL4C ARL5C ARSF ARSI ARSJ ASB10 ASB11 ASB15 ASCC2 ASIP ASPN ATP1A4 ATP2A1 ATP6V0E2 AVP AXL B3GNT3 BAMBI BARX2 BATF2 BCAM BCAS1 BCAT2 BCL2A1 BEST4 BHMT BIRC3 BMAL2 BMP10 BMP3 BNC1 BOLL BSN BTBD16 BTN1A1 C11orf42 C1QA C1QB C1QC C1R C1S C20orf144 C22orf23 C22orf31 C3AR1 C3orf62 C5AR1 C8G C9 C9orf43 C9orf57 CA5A CAB39L CACNA1F CACNG2 CALD1 CALML5 CALR3 CAMK2N1 CAPN5 CAPS CARD11 CASP1 CASP12 CASP14 CASQ1 CAV1 CAV2 CCDC116 CCDC42 CCDC54 CCDC70 CCDC80 CCDC83 CCDC87 CCL13 CCL18 CCL19 CCL2 CCL20 CCL21 CCL4 CCL5 CCL8 CCNA1 CCND2 CD109 CD14 CD163 CD2 CD274 CD38 CD44 CD48 CD53 CD82 CD8A CDA CDC14C CDC25B CDCA7L CDH11 CDH20 CDH26 CDH3 CDK6 CDX4 CDY1 CEACAM8 CEBPA CETP CFI CGN CHAT CHI3L1 CHIA CHRM1 CHRM2 CHRNB4 CHRNE CHST11 CIROZ CLCA2 CLDN16 CLDN23 CLEC12B CLEC4A CLIC4 CNGA1 CNGA3 CNN1 COL10A1 COL11A1 COL15A1 COL16A1 COL17A1 COL19A1 COL1A1 COL1A2 COL3A1 COL5A1 COL5A2 COL6A1 COL6A2 COL6A3 COPZ2 CPA3 CPA4 CPNE6 CPNE8 CPXM1 CRB2 CRH CRHBP CRISPLD2 CRTAC1 CRX CRYAA CRYAB CRYBA1 CRYBA2 CRYBA4 CRYBB1 CRYGA CRYGB CRYGN CSF1R CSF3 CSH1 CSRP3 CST7 CST8 CST9 CST9L CSTL1 CTHRC1 CTLA4 CTSE CTSH CTSK CTXN3 CXCL1 CXCL10 CXCL11 CXCL12 CXCL13 CXCL2 CXCL5 CXCL9 CYB5A CYBB CYBRD1 CYP1B1 CYP2F1 CYP2J2 CYP3A5 CYP4B1 CYP4F12 CYP4F8 CYP7A1 DACT1 DAPK1 DCBLD1 DCBLD2 DCN DCST1 DDI1 DDX4 DEFA4 DEFB1 DEFB108B DEFB114 DEFB121 DEFB123 DEFB127 DEGS2 DES DGAT2 DHRS2 DKKL1 DLEU7 DMRTA1 DMRTB1 DNAJC5G DND1 DOCK2 DPP4 DPT DPYD DPYSL3 DRD3 DRD4 DSC2 DSC3 DSE DSG3 DSP DTX4 DUSP1 DUSP21 DUSP7 DYDC1 EDN1 EDNRA EEF1A2 EFEMP1 EGR1 EGR2 ELF3 ELF5 ELOVL4 ELSPBP1 EMILIN1 EMP1 EMP3 EMX2 EPB41L1 EPB42 EPHB6 EPN3 EPSTI1 ERBB2 ERBB3 EREG EVI2A EVI2B EVPL F13A1 F13B F2 F3 FABP6 FAM20C FAM24A FAM3B FAM3D FAM47A FAM47B FAM9A FAP FAS FAT2 FBLN1 FBN1 FBP1 FCER1G FCGR2A FCRLB FGF10 FGF3 FGF8 FGFBP1 FGFR3 FGL2 FHL1 FIGLA FILIP1L FKBP5 FLNA FMNL2 FMOD FN1 FN3K FNDC1 FNDC7 FOXA1 FOXB1 FOXD1 FOXE3 FOXJ1 FOXQ1 FPR1 FRRS1 FSHR FXYD4 G0S2 G6PC2 GAB4 GABBR2 GABRA1 GABRA6 GABRP GABRR3 GADL1 GAL3ST3 GALNTL5 GALR1 GALR3 GARIN3 GAS1 GAS2L2 GAS6 GATA2 GATA3 GBP1 GBP5 GCM2 GDF15 GDPD3 GEM GFOD1 GFPT2 GGT6 GJB4 GLI4 GLIPR1 GLP2R GLRA1 GLT8D2 GNAT2 GNB4 GNG2 GNLY GOLT1A GP9 GPC6 GPD1L GPHB5 GPR15LG GPR160 GPR31 GPR45 GPR61 GPR68 GPRC5C GPX2 GREM1 GRHL3 GRID2 GRIK4 GRIN2B GRK1 GRK7 GSC GSTA1 GSTM1 GSTM2 GSTM3 GSTM4 GUCA2B GUCY2C GYPE GYS2 GZMA GZMB HAND2 HAPLN4 HAVCR2 HBEGF HBQ1 HCK HCRT HCRTR2 HERC5 HES2 HHATL HIC2 HLA-DPA1 HLA-DQA1 HLA-DQB1 HLA-DRA HMGA2 HMGCS2 HORMAD2 HOXB8 HOXD12 HPD HPSE HRC HRH4 HS3ST6 HSD17B14 HSD17B2 HSPA4L HTN1 HTN3 HTR1A HTR3C HTRA3 IAPP ICAM1 ICAM4 IDI2 IER3 IFI16 IFI27 IFI44 IFI44L IFIH1 IFIT1 IFIT2 IFIT3 IFITM1 IFITM3 IFNA16 IFNA2 IFNA21 IFNA4 IFNA7 IFNA8 IFNW1 IGF2BP2 IGFBP3 IGFBP6 IGFL1 IKZF2 IL10RA IL17F IL1R2 IL1RAP IL20RB IL23R IL24 IL25 IL27 IL3 IL32 IL33 IL6 IL7R IL9 INA INHBA INSL5 INSL6 INSRR IQCF2 IQCF3 IRF8 IRGC ISG20 ISLR ISX ISYNA1 ITGA2 ITGA5 ITGB2 IZUMO1 JAK2 JAZF1 KATNAL1 KCNA6 KCNA7 KCNG1 KCNG2 KCNH1 KCNH4 KCNK16 KCNK4 KCNV2 KCTD12 KIAA0408 KIAA1614 KIF2B KITLG KLF13 KLF15 KLF9 KLHDC7A KLHL1 KLHL11 KLHL5 KLK10 KLK5 KLK6 KLK7 KREMEN1 KRT14 KRT16 KRT20 KRT27 KRT3 KRT33A KRT35 KRT36 KRT5 KRT6B KRT7 KRT71 KRT72 KRT73 KRT8 KRT81 KRT84 KRTAP1-5 KRTAP17-1 KRTAP3-1 KRTAP3-3 KRTAP4-12 KRTAP4-4 KRTAP4-7 KRTAP9-4 KRTAP9-8 L1CAM LAMA3 LAMB3 LAMC2 LBX1 LCN1 LCP1 LCP2 LCTL LDHAL6B LDLR LECT2 LGI1 LHX5 LILRB2 LIM2 LMAN1L LMX1A LOX LPIN3 LRIG1 LRRC15 LRRC19 LRRC3 LUM LUZP4 LY96 LYG2 LYPD4 LYPD6 LYZ MAGEB3 MAGEB6 MAL MALL MAMDC2 MAN1C1 MAOA MAOB MAST1 MAT1A MBL2 MC3R MC5R MFAP3L MFAP5 MLANA MLC1 MLNR MMP11 MMP12 MMP15 MMP20 MMP26 MMP27 MMP3 MMP7 MMP9 MNDA MOGAT3 MOS MPP1 MRC1 MRGPRX2 MS4A4A MS4A6A MSH4 MSLN MSN MSRB3 MSX2 MT1E MT1G MT1M MT1X MT2A MTNR1A MTNR1B MUC20 MUC7 MXRA5 MYADM MYBPH MYC MYCN MYH1 MYH13 MYH14 MYH6 MYH7 MYL2 MYLIP MYLK MYLK2 MYO1B NANOS2 NCF2 NCOA7 NCR3 NDRG2 NEUROG1 NEUROG2 NEXN NKG7 NKX1-1 NKX6-2 NLRP13 NLRP6 NMBR NMUR1 NNMT NOD2 NOX3 NPAS4 NPFF NPPC NPTXR NPY2R NR3C1 NRP1 NRP2 NT5E NTSR2 OBP2A OGFRL1 OLFM4 OLFML2B OLFML3 OMP ONECUT1 OPN4 OPRD1 OR10A4 OR10C1 OR10H2 OR10J1 OR11A1 OR12D3 OR2A4 OR2B3 OR2C1 OR2C3 OR2F2 OR2J3 OR2K2 OR2L13 OR2S2 OR2W1 OR3A2 OR51M1 OR52A1 OR5I1 OR5K1 OR6A2 OR6B1 OR7A17 OR7C2 OR8D1 OSMR OTOF OXCT1 OXT P2RY4 PADI3 PALLD PAM PAPOLB PAPPA PAPSS2 PAQR9 PCDH15 PCDH7 PCDHA2 PCDHB1 PCDHGB6 PCDHGC4 PCDHGC5 PCP4L1 PDCD1LG2 PDCL2 PDE4B PDE6C PDE6H PDE9A PDGFC PDGFRB PDLIM3 PDPN PDZK1IP1 PGAM2 PGBDF PGCKA1 PHLDA1 PHLDB3 PHOSPHO1 PHOX2B PI3 PIK3AP1 PIK3C2B PITX3 PKD1L1 PKIA PKP1 PLA2G2F PLA2G4D PLA2G7 PLAU PLAUR PLCD1 PLEK PLEKHA6 PLEKHG6 PLN PLSCR2 PLSCR4 PNCK PNMT PNPLA5 POF1B POLR3E POSTN POU3F4 POU4F3 PPARG PPEF2 PPFIBP2 PPM1H PPP1R14C PPP1R3A PPP1R3C PPP3R2 PRDM1 PRF1 PRG3 PRM3 PRNP PROK1 PROS1 PROZ PRR15 PRR16 PRRX1 PRTFDC1 PSCA PSMB9 PTCH2 PTGS1 PTH PTHLH PTPRC PTPRCAP PTPRR PTPRZ1 PURB PVALB PXT1 PYGM R3HDML RAB11FIP4 RAB15 RAB31 RAB38 RAG2 RAMP1 RAP1GAP RAPGEFL1 RBP1 RBPJL RCVRN REEP6 RETNLB RFPL1 RGS1 RGS2 RGS20 RHBG RHCG RHOU RLBP1 RNASE11 RNASE6 RNF128 RNF133 RNF148 ROR2 RP1L1 RRAD RSAD2 RSPO1 RTN4RL2 RUNX3 RXFP2 RXFP3 S100A10 S100A2 S100A7 S100A7A S100A8 S100A9 S100P SACS SAMD9 SAMD9L SAMSN1 SBK1 SBSN SCEL SCGB1D1 SCN1A SCNN1B SCNN1G SCT SCUBE2 SEMA3F SEMA5A SEMA6A SERINC2 SERPINA1 SERPINA2 SERPINA3 SERPINB1 SERPINB12 SERPINB13 SERPINB2 SERPINB3 SERPINB4 SERPINB5 SERPINB7 SERPINB9 SERPINE1 SERPINE2 SERPING1 SFRP2 SFRP4 SFT2D3 SGK2 SH3RF2 SHANK1 SHOX SIRPA SIX6 SLA SLAMF8 SLC13A1 SLC14A1 SLC16A1 SLC17A3 SLC17A6 SLC22A6 SLC22A9 SLC25A31 SLC29A3 SLC2A3 SLC2A4 SLC30A2 SLC32A1 SLC39A14 SLC39A8 SLC44A3 SLC44A4 SLC45A1 SLC5A4 SLC6A7 SLC7A13 SLC7A7 SLC9A2 SLC9A3 SLCO2B1 SLFN11 SLITRK6 SLPI SMCP SNAI2 SNCB SNCG SOCS3 SOHLH2 SORL1 SOX10 SOX14 SOX21 SOX7 SOX9 SP6 SP7 SPACA3 SPAG4 SPATA19 SPDYA SPG7 SPHK1 SPIN2A SPINK1 SPMAP2 SPO11 SPON1 SPP1 SPP2 SPRR1B SPRR2G SPTA1 SPZ1 SRC SRGN SRMS SRPX SRY SSH3 ST3GAL4 ST3GAL5 ST6GALNAC2 STH STK17A STOM STX2 SULF1 SULF2 SULT2A1 TAAR1 TAAR2 TAAR5 TAAR8 TAAR9 TAC3 TACR3 TAGLN TAS1R2 TAS2R13 TAS2R3 TAS2R4 TAS2R40 TAS2R41 TAS2R7 TAS2R8 TBR1 TBX1 TBX2 TBX22 TBX3 TEAD4 TECTB TEKT1 TESC TEX12 TFDP3 TFPI2 TGFB2 TGFB3 TGFBI TGFBR3 TGM1 TGM2 TH THBS1 THBS2 TIMD4 TIMP2 TINAGL1 TJP3 TKTL2 TLE2 TLR1 TLR2 TM4SF1 TM7SF2 TMC1 TMC2 TMC4 TMCC3 TMCO2 TMEM130 TMEM158 TMEM26 TMEM45A TMEM45B TMEM97 TMPRSS2 TMT1A TNC TNFAIP2 TNFAIP3 TNFAIP6 TNFRSF13C TNFRSF21 TNFSF13B TNNC1 TNP2 TPH2 TPO TRAK1 TREH TREM1 TREML1 TREML2 TRHR TRIM22 TRIM24 TRIM50 TRIM54 TRIML1 TRPM1 TRPM5 TSSK2 TST TTLL2 TUBB6 TULP2 TWIST1 TYROBP UBE2E2 UBQLN3 UCP1 UGT1A1 UGT8 UMOD UNC93A UPK1A UPK1B UPK2 UPK3A UROC1 USP26 USP29 UTS2R VCAN VEGFC VENTX VGLL1 VIM VIPR1 VN1R2 VN1R5 VNN1 VSIG2 VSIG4 VSNL1 VSTM1 VWC2 WDR64 WFDC11 WIPF1 WNT1 WNT8A XBP1 XDH XKR7 ZBED2 ZBTB32 ZC3H11D ZEB2 ZIM3 ZNF157 ZNF429 ZNF491 ZNF549 ZNF804B ZP4 ZSCAN10 ZSWIM2

Column: Table4.xlsx-D-B_diff-id
Genes (156): ACSL5 ACTG2 ADAM8 AGR2 ALDH1A3 ALOX5 AQP3 AREG ARL14 ASPN B3GNT3 C19orf33 C1orf116 C3 CAMK2N1 CAPS CASP14 CCL11 CCL21 CDC42EP5 CDC50B CDH1 CDH11 CDH3 CEACAM1 CEACAM6 CFH CGN CLDN1 CLDN4 CLDN7 CNN1 CNTNAP2 COL10A1 COL11A1 COL1A2 COL3A1 COL8A1 COMP COXFA4L3 CPA3 CST6 CTSK CX3CL1 CXCL1 CXCL13 CXCL6 CYP24A1 DCN DEFB1 EHF ELF3 ENTPD3 FBP1 FMOD FNDC1 FOS FOXA1 FOXQ1 FUT3 FXYD3 GABRP GDF15 GGT6 GPR87 GPRC5A GREM1 HAS3 HSD17B2 IL1A IL33 INPP4B IRAK2 IRF6 ISLR ITGA2 ITGB4 KLHDC7B KRT19 KRT7 LAD1 LAMB3 LCN2 LUM LXN MAL2 MGP MLPH MMP28 MMP7 MST1R MYH11 MYO5C OLFM4 PCOLCE2 PDLIM3 PDZK1IP1 PIGR PLAT POPDC3 POSTN PPARG PRAME PROM2 PRSS22 PSCA PTGS2 PTK6 RAB25 RARRES1 RARRES2 RGS1 S100A14 S100A2 S100P SACK1A SERPINB5 SFRP2 SFRP4 SH2D3A SIX2 SLC14A1 SLC44A3 SLC44A4 SLC6A14 SNCG SPINK1 SPON1 SRPX2 SULF1 SYT8 SYTL2 TACSTD2 TCN1 TFF1 TGFA THBS2 TINAGL1 TMC4 TMEM47 TMPRSS4 TNFAIP2 TNNI2 TRIM22 TRIM29 TRIM31 TSPAN1 TUBB2B UCHL1 VCAN VGLL1 VSIG2 WFDC2 WNT2 XDH ZNF750

Column: Table4.xlsx-E-B_diff-id
Genes (393): ABAT ACOXL ADAM19 ADCY7 ADH1C ADORA2B AIM2 AKR1C2 AKR1C3 ALDH1A3 ALOX5 ANLN ANXA1 ANXA3 APOD AREG ARHGEF4 ARSJ ASPM ATP1A4 BAMBI BARX2 BCAS1 BCAT2 BCL2A1 BHMT BMAL2 BMP3 BNC1 BTBD16 BTG2 C6orf141 CA2 CA9 CAB39L CALB2 CALML5 CAPN5 CAPS CASP1 CASP14 CASQ1 CCL20 CCNA1 CCNB1 CCR7 CD109 CD274 CD44 CDA CDC25B CDCA7 CDCA7L CDCP1 CDH3 CDK5R1 CDK6 CDKN2A CDKN3 CEBPA CENPE CGN CLCA2 CLCF1 CLDN23 CLDN3 CLIC3 CNGA1 COL17A1 COL7A1 COMP CPA4 CRCT1 CRH CTSE CTSH CXCL1 CXCL10 CXCL11 CXCL13 CXCL14 CXCL2 CXCL5 CXCL6 CYB5A CYP2J2 CYP3A5 CYP4B1 CYP4F12 CYP4F8 DCBLD1 DCBLD2 DES DHRS2 DHRS9 DPYD DSC2 DSC3 DSE DSG3 DSP DUSP7 E2F7 EEF1A2 EFNB2 EGFR ELF5 ELOVL4 EMX2 ERBB2 EREG EVX1 F2RL1 F3 FAM3B FAM3D FAT2 FBLN1 FBP1 FGD3 FGFBP1 FGFR3 FMNL2 FOSL1 FOXA1 FOXD1 FSCN1 FXYD4 G0S2 GABBR2 GABRP GATA2 GATA3 GATM GBP1 GBP5 GBP6 GDF15 GDPD3 GGT6 GJB2 GNB4 GNLY GOLT1A GPD1L GPR15LG GPR160 GPRC5C GPX2 GRHL3 GSTA1 GSTM1 GSTM2 GSTM3 GSTM4 HAS2 HBEGF HERC5 HERC6 HES2 HMGA2 HMGCS2 HS3ST6 HSD17B14 HSPA4L HSPB8 IER3 IFI16 IFI27 IFI44 IFI44L IFIH1 IFIT1 IFIT2 IFIT3 IFITM1 IGF2BP2 IGFBP3 IGFL1 IL1A IL1B IL1R2 IL1RAP IL20RB INA IRX3 ISG20 ISYNA1 ITGA2 ITGA3 ITPR3 KCNG1 KLHDC7A KLHDC7B KLK10 KLK11 KLK5 KLK6 KLK7 KRT14 KRT16 KRT20 KRT5 KRT6B KRT7 KRT75 KRT81 KYNU L1CAM LAMA3 LAMB3 LAMC2 LCN2 LDHA LDLR MAL MALL MAN1C1 MAOA MELK MFAP3L MMP1 MMP10 MMP12 MMRN2 MSLN MSN MSX2 MT1E MT1M MT1X MT2A MUC20 MYC MYEOV MYH11 MYO10 MYO1B NCAPG NCOA7 NDRG2 NETO2 NMU NOD2 NPTXR NT5E NUP62CL OSMR OSR1 OXCT1 PADI3 PCP4 PCP4L1 PDE9A PDZK1IP1 PHLDA1 PI3 PIK3C2B PKP1 PLA2G2A PLA2G2F PLAUR PLCD1 PLEK2 PLOD2 PMAIP1 PPARG PPFIBP2 PPM1H PPP1R14C PPP1R14D PPP1R3C PRAP1 PRNP PSCA PSMB9 PTGIS PTHLH PTN PTPRZ1 PVALB RAB15 RAB38 RBP1 REEP6 RGS20 RHBG RHCG RHOU RIGI RNASE7 RNF128 S100A10 S100A14 S100A2 S100A3 S100A7 S100A7A S100A8 S100A9 S100P SACK1A SAMD9 SAMD9L SBSN SCCPDH SCEL SCNN1B SCNN1G SCUBE2 SEMA5A SERPINA1 SERPINA3 SERPINB1 SERPINB13 SERPINB2 SERPINB3 SERPINB4 SERPINB5 SERPINB7 SFN SFRP4 SH3RF2 SLC14A1 SLC16A1 SLC29A3 SLC30A2 SLC39A8 SLC6A14 SLC9A2 SLCO1B3 SLPI SNCG SORL1 SOX7 SOX9 SPHK1 SPINK1 SPRR1B SPRR2G ST3GAL5 ST6GALNAC2 STC1 STK17A SULF2 SULT1E1 SULT2A1 SULT2B1 SYNGR1 TAC3 TAP1 TAP2 TBX2 TBX3 TCN1 TEAD4 TESC TFAP2A TFPI2 TGFA TGFBI TGFBR3 TGM1 TJP3 TLE2 TM4SF1 TM7SF2 TMEM45A TMEM45B TMEM97 TMPRSS2 TMT1A TNC TNFAIP2 TNNC1 TNNT1 TPX2 TRAPPC6A TREM1 TRIP13 TUBB6 UCP2 UGT8 UPK1A UPK1B UPK2 UPK3A VGLL1 VIPR1 VSIG2 VSNL1 XDH ZBED2
